Gene lists read by software from the paper's tables and supplementary files (Rummagene). Names were converted to human gene symbols, whatever the organism studied; row order is not kept.

Genes (8): DYNLT2B, DYNC2H1, DYNC2I2, DYNC1H1, DYNC2I1, DNAI2, DNAI1, DYNC2LI1
Column: mv-v27-506.nxml--Unnamed_0
Caption: and p27 (DCTN6). The chain lengths vary from approximately 200 to 1,200 amino acids (**Table 2**)  Subunits of dynactinDCTN1DCTN2DCTN3ACTR1ACAPZA1ACTBACTR3BDCTN4DCTN5DCTN6

Paper: PMC8410232
